Source: Rummagene, which extracts columns of genes from supplementary tables. Genes are given as human symbols even where the study used another organism, and not in the table's order.

Genes (1675): AP1S1 SH3TC1 GRB10 ALDH2 FHDC1 CLDN4 ASPNAT TLCD2 CWC15 COPB2 TSLIG1 PVRIG CXXC5 ZNF426 COXFA4 RAB5IF CREG1 SLC9A9 TENM1 NR2F6 DNAJA1 FOXM1 PFAS NET1 RSRC2 BBLN EIF2B2 ITGB1BP2 STX5 PRDM15 BCS1L S100A8 THOP1 CAVIN1 PLD1 MYNN FAM180A DLL4 PELI1 PLS1 ADCYAP1R1 BDH2 CLK1 PHLDB3 SPRR1A INCA1 CFTR NEDD8 FDPS IQGAP3 RUFY4 RAC1 XPNPEP1 TMEM62 MANF GTF2B ALOX12 TRAPPC6A PI4K2A HVCN1 UBA52 ATF6 LRRC20 LMOD1 HPSE NEURL1B PFDN2 CYP2F1 NDUFA1 B3GNT8 CIART SH3BGRL3 MRPS18C SLC15A2 GGT1 CRB3 CNTNAP3 ACAA2 TMEM238 NRGN CIT SPRR2A RBM47 DTYMK MEA1 PFDN5 CLIC5 RCOR1 RNASEH2A COL23A1 STEAP4 MZT2A INPP4B AVPR1A MCM2 SSTR1 BPIFC SMIM26 PER3 TSPAN1 COX16 CPTP POLB NTS KHDC1 CWC22 RNF25 GBP2 SMIM5 PRPF19 NDUFB3 FABP5 RNF10 TMPRSS11A BMP8A TRMT1 NAMPT MYD88 C1QTNF9 SARNP BEST4 RPL39 JPH1 ZNF565 DNAH14 FBXO38 OST4 HARBI1 GDF15 AFDN INF2 MGAT3 ARL4D SAMD12 NSMCE2 ABCG1 WNK4 TMEM59 CDKN1A TRIL EFHD1 WASL USP15 MAX CENPH UQCRH VPS41 ATP6V0B PEAR1 ZNRF1 USP2 DKK2 RNF187 CLN6 FAM131C MPZL3 TGM7 OASL EYA1 MEDAG MAPDA COX7C KCTD12 ARRDC3 NDUFB1 MPV17L COQ2 NCCRP1 ZNF57 MYZAP CABLES1 EYA2 PAMR1 CST3 RPL37 KRT17 OCLN RELN ADAMTSL1 RECQL4 CLPX HLA-DQB1 NR2C2AP CHD1 RFXAP MYO15B SLC6A4 TRIR NAP1L5 VCF2 BCAS1 ITIH3 EPHA4 DYNC1I2 BBOX1 HDAC9 ANK2 MTF1 CYSRT1 ZMAT2 UBA6 C2orf92 SP6 MKI67 ARPC2 GPRC5A CASP9 PACC1 RPL22L1 CYP1B1 UBE2F TAX1BP1 NPTXR SH3GL3 CTSD ANKRD31 TIE1 RBFOX3 SACS C18orf32 GPER1 RPS29 LRRK2 RPS6KA5 XBP1 ZNF622 CARD16 CD68 SYN2 TMEM258 LDB2 REP15 GNAO1 NOD2 PLEKHA5 PHF19 NCR3LG1 CHMP3 TMIE RGS16 LIPK STAU2 ELOB KLK11 VTI1B ARK2N COCH SAMD9L SLC35F3 UQCC5 ETNK2 THSD4 KCNA2 CRYGS DECR1 SIRAL1 ABCA6 SOST PDE1B PLCG2 PRDM16 SLC31A2 GOLGA7B TMEM59L IVL EPHX3 DDI2 PLCL2 IL17REL CAGE1 ATOSB CRACR2B CHST1 FRMD4A GABRA4 PANK3 SLC27A3 GLRX E2F2 LTA4H YIPF1 SFTPA2 IPO4 ANXA1 CES3 AMPD3 RASD2 PGD NEFH STK38 PNP ZNF347 THBD PLA2G7 FABP12 BCL2L1 SIAH2 MB21D2 N4BP3 ZNRF2 FAM151B UACA XPNPEP2 GIMAP6 CLMB OSBPL9 IGSF9 PARP3 SOX17 PDHB DEDD2 LCMT2 TONSL SETD3 CEBPB PRKCH HIP1 CASQ2 TDRD7 FLNC ZDHHC23 AP1S2 TAF13 IL12RB2 IFI27 ISG15 YPEL5 TMSB10 CSTB NT5C2 ACSBG2 HMOX2 ANKHD1 CRAT TCEAL2 WDR17 MIA2 SNX31 RPL30 DUSP8 GPHRB MXRA5 GFRA1 TACSTD2 RCC1 HMGCR C1orf116 SCML2 GPCPD1 GPR153 HCCS CGNL1 AKIRIN2 ADCY1 FGFR4 SECISBP2L PTPN13 AVIL CPNE2 PRKDC DDIT4 SARS2 DNAJA4 VRK2 FANCG WDR5 PLOD3 ZNF35 UGCG DIPK1B CA13 HSPA8 PRIMA1 S100A14 PLCD4 PRRG3 TTC39A CFAP263 ME3 AMOT RBFA VPS25 SLC7A1 GPR158 SCN7A DAD1 PNKP CLDN7 SNCA IL36RN SHLD1 LRRC26 HDAC1 CLDN1 SMIM14 IFI44 BCL3 GLTP RIOK2 NDEL1 CDH26 MTERF2 SUSD4 KIF24 TMEM256 MUC1 PGM2 RAB36 EMC2 TPST2 RSPH1 ST6GALNAC3 COMMD7 FIS1 AKAP1 POLD1 LRRC8E RGS5 DESI1 MTO1 SACK1E DNAJC12 MAP1LC3A KLK9 HEBP2 MRPS21 ASIC1 RPL24 NPW DPY19L3 ARG2 CAPG PRSS27 NLGN4X ALDH1A1 AKR1C3 PCDH1 TP53RK SHMT2 CHMP4A MAP7D1 RNF208 SLITRK3 KCNH6 NGRN ANKRD42 CYP2D7 SERPINB2 RDH14 KLK10 MUC6 SLC17A5 ZNF613 NQO1 COL6A5 FANCA MAP1LC3B LYPD5 ARHGAP29 CHP1 DLG1 HSBP1 TMEM131L CDC20 ARL5B RAB3IP FGF2 ATP6V1G1 SYT7 ARHGEF3 MGP ATOX1 C2orf81 TH DACH1 TMEM45A PTGIR HEPACAM2 PRDM4 SLC43A3 KGD4 RTN4RL1 HSD17B3 MUTYH TP73 SBDS AMIGO2 RBM39 MED19 KCNMB1 RASAL1 PIEZO1 CXCL12 CILP CADM4 ZNF410 RNASEL GPR146 GABARAPL2 S1PR3 CYP4F12 HSPB8 RPS6KL1 PLS3 DCTN6 OSGIN1 BMP2 ACBD3 DNAJA2 MAMDC4 CWF19L2 CCDC40 EHF TMEM54 CLTB RSPO4 LGALSL LRIG1 SMAGP EBF1 GCNT4 TRIP10 RGS10 CFDP1 ANXA9 HNRNPLL PHLDA3 MALL KIF26A TRIB2 NPEPPS RAB3B TMEM147 UGDH DBI ABO CALML3 C1orf122 SNX11 HRC RASGRF2 DGAT2 ANXA2 KCTD11 NR1D1 ERICH2 TMF1 CYP1A1 HOMER2 B4GALT2 OXER1 TPM4 AVPI1 RBMS2 ADAMTS10 AWAT1 CDK10 MROH5 TST NPFF FNDC8 PEG10 SLC24A3 CNN3 HAAO CCER2 TFAP2B LIPN IL11RA PLEKHB1 CPNE9 SCN3A HEATR1 ABCA8 RADIL AKR1B15 CSPG4 GTSE1 SYNPO2L CSN3 CRABP2 UGT1A6 CLIC3 CHORDC1 TTC22 PDE2A MRPL50 EPHA2 NDP TGFA PRMT9 HCN2 PDK4 TSPOAP1 SPIRE1 FANCC TCP11L2 TPRG1 METAP1D WSCD1 ABCA2 NEIL1 DHX32 GRAMD1B LYNX1 GNG5 EPS8L1 KLK13 UQCRC2 UBAP1 FAM114A1 IRX3 JPH2 ENTPD3 HSPB3 CD59 NUCB2 SEMA6C RRAGD SCEL DIPK2B ATP6V1E1 SLC27A6 AOC3 HSPG2 NDUFA3 STX3 SHROOM3 APOBEC3B DHODH PDLIM3 DMKN FNDC4 FBXO32 LIMS2 BAZ1A KALRN SELENBP1 F3 SHB TRAP1 KCNIP4 KIAA1549 CAPN12 SBSN IL13RA1 ARMC6 IQCN PSMC2 GIPC1 HDHD5 CHAF1A NACA C5AR2 HSF4 TUBG2 ANGPTL1 PALMD DUSP14 VAMP8 GPD1 UNC13D ZNF823 SH3BGRL2 DUSP22 STX2 REDIC1 PSMB7 TNRC6C CLIP1 TACR1 CCND3 TSG101 DRD1 NKAIN1 PREX2 GYS2 TMEM217 FADS6 AIG1 PDGFRA HOXD9 ADD3 ENPP2 HLA-A ADCY4 TMA7 PAX9 VSTM4 BST2 CALHM2 ILF3 SLC35E2B NDUFS4 CHRNG TIMM8B GNG4 DPP4 SLC36A2 SYP LSM1 SLC43A1 GFOD1 SOWAHB EFTUD2 HSPB1 CAPN8 LDB3 FAM43A DLGAP1 MAPK11 LNX1 WNT16 ENO3 PRDX6 ELF5 LAMTOR1 PITX1 SERF2 SPRR1B IFIT5 FRMD4B KRTDAP SLC35C1 DPCD KAZN KIF21A FAM3D CYP26A1 SMC1A GAS6 CRHBP SLFN11 ZNF185 IRF6 GABARAPL1 CELSR3 RPL36AL FLNA STK40 DEFB1 CDA PPDPF HTR3B SPRR2D TDRD5 CELSR1 ADIPOR2 MST1R TAGLN DEFB4A PDE3A KLK14 STX11 VASN ANKRD37 TET1 TALDO1 FOXE1 SESN2 NOAZFP NUDT3 SPINK5 TNC KRT19 PIN4 CAP1 FOXO4 ATP6V1D ATG4A ATP6V0E2 LANCL3 VASH2 SLCO4A1 WDR90 FRMD3 RBPMS2 BEGAIN RNF222 RBKS CHGA DISP1 ZFPM2 GSTM1 ZBTB32 UBXN11 BTNL9 CACNB2 CPT1A MPZL1 MSX2 CCDC8 YJEFN3 RNF223 SLC1A4 CMA1 TRIM66 CDKN2B SLC44A5 RHOV UQCC2 NOP10 PRMT7 AUH CTAGE4 GCOM1 RCCD1 TMEM43 FUT3 TMPRSS4 MAPK12 SYNE3 UHRF1 KLF16 HS3ST3A1 MIDN FAM171A1 LRRC42 COX17 TOMM7 C16orf86 HELZ PFKM JAG2 PRDX5 ACOT13 CST6 PHGDH HK2 SRXN1 SRRM3 TK1 GPX3 PLEKHH2 SLC7A9 TSGA10 VILL ITPR1 SEMA3A PRKCA KIF1C PLEKHD1 SFI1 MPP7 STUM XPC SEMA4F SMARCD3 CNFN RNF41 PGBD5 ZNF555 ATP6V0E1 BECN1 NPIPA1 SPRR3 ECE1 C1orf216 BLOC1S1 COX7A2 TMEM263 AQP1 GLA RHPN2 DLG3 MRPL40 RANBP9 MASP1 MAB21L4 SERPINB6 LCA5 PPP1R3C GATA6 NRBF2 PLBD1 NEDD4L CECR2 COMTD1 STK32A DAPL1 RSPH3 CDH5 NGDN WFDC3 PDZRN3 ATP5PO HCAR2 HPSE2 LAMA5 BAK1 PGM5 IGF2BP3 FREM1 CDO1 TMEM39A SYNE2 PPIAL4G CNST PPP2R1B ATP6V1B2 SEC31B PKMYT1 NSUN3 GFPT1 H6PD JMJD1C ELMO1 CRIP2 GDPD5 LZTS1 SCAPER METRNL MX2 CEACAM19 LHFPL4 NIBAN2 PSAT1 SHANK2 SLC29A1 DNAJB6 GSTO2 CYP2C18 PIK3C3 GDA ATP6V0D1 IFNGR2 TMPRSS3 CCDC85B OVCA2 CHTF18 INAFM2 ATP5MF OSR2 CYLD PAX3 FBXO48 CCDC17 KLK8 CDH24 CLDN11 PLSCR4 KRT80 IL1RN MASP2 SLC47A1 CXCL17 STK32C NMB FAM171A2 ACTR3C BAMBI IQGAP2 SACK1A DNTTIP2 HSDL2 CARNS1 PALD1 RTL3 PARP9 MCM5 UQCR11 PHF20L1 RPL41 RNF225 PIM1 KLHL2 BRAF GOLGB1 TGM1 C7 IL1B QTGAL TCOF1 CHIC2 OLFM4 PCSK9 LTAP1 ARF4 PPP1R12B UPK3BL1 ST6GAL1 LCN6 KIF22 ATP5F1E CLU AQP3 RPS15A HSPA4 ATP5ME PCP4L1 UBL5 VSIG10L HES4 CYP3A5 RNF125 MCM7 LSMEM2 LGI4 ACTMAP EIF1 CRABP1 CXCL16 RPS27 CPSF1 SLC31A1 DNAJC7 RASSF5 PET100 PPP1R3D TUT7 MYL6 TMLHE FAM184B ATP6V0C PPIL4 NPDC1 BMX TOP1 SUSD5 SERPINB13 MCF2 H2BC11 CHMP5 ADCY3 LYPD2 ACSS1 COL7A1 EPHA3 SRP14 UFC1 GFOD2 HMGN3 PRPF38B PASK PABPC1L RAB5A SKIC8 TOMM6 TMBIM1 COX5A ZNF165 CHPT1 GCNT3 ANGPT4 LENG8 PMP2 FANK1 BLZF1 CALML6 KIN ADH7 ACTR5 NSD2 DTNB CDH19 HDIP1 ALAS1 ZSWIM4 UAP1 XRCC3 PDZD11 GCKR PZP CCDC85C TMIGD3 SERTAD2 CTTNBP2NL IGSF10 IL20RB CGN CASK MACC1 NDUFA6 PDE6D S100A9 ADM NECAP2 EPGN MN1 ARMCX1 MAP3K9 TOP1MT MYO5B TRIP4 RIPOR3 RAB11A UBE2R2 MLIP FIP1L1 WIPI1 GABARAP TNS3 FSCN3 IAH1 IL1A AGA CAPN6 KRT222 HOPX COLGALT1 STX8 TBX2 DYNLT1 EMILIN3 CNR1 DEPP1 DSCC1 CRMP1 PLCL1 ADAM22 NICOL1 BCL2L2 FAT4 MYO7B SPAG17 H2AC6 HEXD SCP2 ZNF692 TP53I3 RHBDL2 GGT7 GTF2H5 KCTD6 NTRK3 NIT2 PSENEN IWS1 KIF18B KLK12 NNAT NRIP1 VSIG8 PABPC4 SGCA CLEC18A KIAA0232 FGGY RIPK4 UQCRB COPS6 TMED3 MFAP1 ASIP BPNT1 IL1RAPL1 NPL S100A10 CALCOCO2 ATP5MJ PIAS1 F10 S100A16 EIF4E PSG4 CRNN GIPC3 AGT CNN1 NTAN1 SAMD9 NIPAL4 MPZ PYGB PRDM1 MAL RPS7 AKAP12 RSAD2 CNGA1 ATP5PF RET MBD5 ITGA3 COX5B TSC22D2 GPN1 NRIP2 NRBP1 KCNK12 DDX11 TAF12 FLRT1 TMEM125 RPL26 POLR2J3 CD55 ZNF365 PSEN1 B4GALT4 TOM1 B4GALNT4 SPATA2L PNMA8B ACAT2 ADCY5 RNF141 ILDR1 MADCAM1 KRT40 ITGA7 SUSD2 MICALL2 KRCC1 COMMD1 HES1 S100A11 TAF10 PYGL PRELID1 CHAF1B RTKN2 STK39 POLR2J TRAF5 STARD9 PLCE1 CARHSP1 COQ8A S100A12 TMEM178A ZDHHC13 FBXO45 ENSA CCDC85A DRC8 SORD HSPA4L SEMA3G PTN KRT23 LIG1 RIMS3 DCST1 FIGN HEPHL1 CDKL1 CMKLR2 TMPRSS11F NHERF1 ANKRD9 LRP10 COG3 PPL RPS10 KIF13B PEA15 RIT1 GLUL ALOXE3 TMPRSS11E PGLYRP3 RAB38 RBP1 CFI BFSP2 PANK2 NAA20 DGKD ZNF398 SRPX2 ZNF607 CTU1 SLC6A14 FBXO34 GSTM5 L1CAM RC3H2 NQO2 GALNT16 ARLN SOD3 ACSL5 TRIP13 NSRP1 PEF1 CLDND1 FAM186B DBF4B SMUG1 GOLGA5 CCDC167 MRPL14 IFIT1 UPK1B LARGE2 KCNK6 ING2 ZNF90 S100A3 NPC2 PPIG ABCA9 KRT13 MYH14 IDI1 S100A5 TIMM10B NCAPD2 PDF GJB2 CAPN5 EBF2 RTN1 PPIF ZNF334 TEC UBTD1 FAM111B TENM4 SLPI VPS37A P2RX7 FOXRED2 ITGB4 GPR15LG ACE2 NR1D2 CREB3L2 H1-0 CAMKK2 FKBP2 HMGN5 MMUT SERPINB8 CBX4 ZNF443 IFFO2 GNAS TLNRD1 PNLIPRP3 CAVIN2 SGSH FLVCR1 DNAJB1 BRSK2 SNCAIP UBC ZEB2 PRPF18 SDC3 SLC23A3 SCARA3 DCST2 RAET1L IYD STYK1 FAM174A TNFRSF10D NRIP3 NKAPL COL18A1 PAN2 WNT10A ARMC12 KCNG2 DNALI1 APBB1 SORCS1 MRPL17 AKR7A3 FLVCR2 KRT20 SGK1 SLC7A11 FCN3 MAPK15 ZGLP1 PPARGC1B ZCRB1 COX6B1 NT5M RNLS KIAA1958 COL4A6 MAOB NRXN1 COX7B SPRR2E FAM25A COX14 YIPF6 PHF23 GPR17 UQCRQ CDT1 OPRL1 BAG3 SULT2B1 GPM6B FAM3B LIFR SDF2 LDLRAD2 DBNDD1 TANK THSD7A SMIM30 PARD3 SLC6A1 TIMELESS ADAM33 IK BCL7B ADRA2A LCOR ERG28 MROH6 PLA2G3 EIF6 KCTD21 PSCA SOX5 COPS4 KRT32 PALM3 ACTR10 TLCD5 ZNF200 FXYD3 CASP4 IFT172 FGF11 SCARA5 FBXL8 NYAP2 SPSB2 MCTP2 TMEM209 LYPD3 QTRT1 TRIM52 ZNF124 VAV2 CHAMP1 H1-2 GGT5 ZCCHC17 DCTN2 MMRN2 BCL2 H3C4 SCN4B ZNF79 MCM3 C21orf58 BEX4 CASD1 SLC38A11 TUB RAB11FIP1 OPTN ACACB D2HGDH GSTO1 ABCA10 ALDH4A1 MMP24OS CSTA EPB41L5 BTBD10 AMT HERC6 FOXQ1 ORC1 SMCO2 CD24 CSAD NRTN RIMBP2 NDUFA7 PEX19 FMO4 CENPC SORT1 H2BC5 SOX10 EDNRA GPD1L MORN2 SLURP1 TMEM160 GALNT1 INSYN1 RFFL ASXL3 ADAM23 KIF12 PRR22 STARD13 ME1 CLDN16 LIF PRKAR2B MSS51 CLCA2 CPEB4 DYNAP CDH13 CHMP4C TRAPPC2B GPX2 SRRM5 MSRB2 STRN3 TP53INP2 SLC29A2 NPIPA5 GNE RPS24 PSMC6 TRAF1 SLC27A1 CIAO2B WDR20 PITX2 KIAA1755 ZNF638 LEMD1 MEOX2 SERINC2 ABHD16B ZNF367 TMEM47 MRPL51 VAT1 FHL5 ITIH5 DOCK8 CHRDL1 TMPRSS11D ZNF567 CAD GABRR2 KIF27 RAB25 UBB MAP6 SERPINB5 PROSER2 TSC22D1 RHOG CES4A CDCA7 GOLGA8N NDRG2 FANCF ALK MEX3D ANXA3 BMAL1 MOSPD1 MXD3 GRAMD2B PNPLA8 SREK1IP1 CRYL1 ORMDL2 TSPAN11 ALDOC TRIM65 DMC1 STMP1 UTP20 SPDYE1 WDR53 LMO7 GID4 CTAGE15 ABLIM2 EDNRB RDH5 SPAG7 ZNF394 WNT3 SUGP2 FBF1 IGFN1 PROS1 METTL17 KAT2A TUSC2 HLA-DQA1 TTC9 MXD1 CEBPD ARPC3 TGM3 TINF2 WDR26 PSORS1C2 GNL2 ATAD5 CCDC39 DBR1 EMC3 DLL1 TMEM40 ARID4B SP4 PRX OVOL1 ADORA3 VAMP1 PGLYRP4 C1orf115 DHRS7B ZNHIT3 GABRD EML6 S100P POLE VAMP3 MROH2A WDR83OS DBP DCAF16 MAPK10 EIF4G2 GRM2 BICDL2 DCLK1 DNMT1 ZFAND2A TXNDC5 CEACAM5 PBDC1 VPS29 RPF1 MGLL ZNF483 TENT5B CITED4 A4GALT GNL3 RBX1 RAP2B ABHD17C MRPL33 IFI27L2 ZNF850 RNF181 SUV39H1 SMYD5 B2M SULT1C4 AUTS2 INPP4A PRDX1 H1-4 RAB7A GBP3 FGD5 C1orf210 ACTR8 IFI6 CDC26 ECSIT BHLHE40 MUC21 CYP1A2 OSTF1 ID1 PGGHG GNB2 TRAPPC13 DNAJB4 BRCA2 COPZ1 GRHL1 MIOS STK38L TRAPPC4 PI16 TSSK3
Column: 13148_2017_381_MOESM1_ESM.xlsx-Table_S1-Table_S1_Differentially_expressed_DE_genes_in_SN_vs_NN_group

Genes (65): FAAP20 NTF4 LIG1 RYR3 SPATA2L FBXL6 OR7G1 ZNF608 HAPLN4 ENO1 CARF DISC1 IRF2BP1 RBBP8NL POMP EML3 BTNL8 FAS ANKRD18B SVEP1 BARD1 PPP1R16A PAK2 DCUN1D5 GEMIN7 DPH7 CGB2 ZSWIM9 SACS ESYT2 EMC6 CHFR AK1 ZNF212 ZNF605 CNDP2 CDC40 RGS10 SLC37A1 LVRN TRIM22 VN1R2 CALML6 MARK4 MCHR1 GNAT2 CFL2 PCDHA7 AGPAT4 TUBGCP6 TRNAU1AP C22orf15 RAD18 BST1 USP7 DHRS7B ZNF830 RNASE9 TAX1BP3 RGSL1 NDUFAF1 SNRPF AKAP5 DCBLD2 LONRF1
Column: 13148_2017_381_MOESM1_ESM.xlsx-Table_S3-Table_S3_Differentially_methylated_DM_genes_in_SN_vs_NN_group

Genes (77): FBXO22 PLOD1 TNRC6B MED1 GPN1 DNASE1 UQCRHL PODN TRIM68 TUBGCP4 MAT2A SLC22A12 KRT9 SEC24C SEPHS1 STK32A ERVFRD-1 CARF FGB FAM185A FAHD2A KCNK15 NME9 ZNF417 APH1A MMP1 ARGLU1 PACSIN1 HEMGN FAAP20 TADA2B IGF2 OTOS ANKRD13D GINS2 TJP1 H4C11 ATP5IF1 NATD1 PTAR1 EGFL7 RFPL4A TEAD3 TMEM42 PAPLN EFCAB11 GPRC5C ZNF263 AGPAT4 AANAT CASZ1 CYB5A PLD1 KIAA1586 ZFHX4 CEP170B MEI4 CHMP6 KLF9 SLX4 PRSS41 MYH10 CIART FXYD3 NDEL1 HYAL2 SPRR4 NEIL3 UPK1A ZBTB9 BROX RAD54L STARD9 GET3 GDF5 NVL NFKBIE
Column: 13148_2017_381_MOESM1_ESM.xlsx-Table_S4-Table_S4_Differentially_methylated_DM_genes_in_SP_vs_NP

Genes (22): SACS UPK1A KLF9 IGF2 SPRR4 TJP1 FAHD2A CHMP6 SEC24C RGS10 CIART TEAD3 STARD9 EGFL7 GPRC5C DHRS7B LIG1 SPATA2L CALML6 NDEL1 RAD54L PODN
Column: 13148_2017_381_MOESM1_ESM.xlsx-Table_S5-Unnamed_1

Genes (17): CRLF1 TMEM59L CACNA1A GPRC5C ZNF823 FAM43A MC1R PLN CDKL1 MOV10L1 TUBGCP6 F10 PP2D1 DPH7 GNAT2 GPIHBP1 EGFL7
Column: 13148_2017_381_MOESM1_ESM.xlsx-Table_S6-Unnamed_1

Genes (157): KALRN CABP1 LRP1 PMM1 PCSK5 KLHL1 APOH VARS1 FBLN1 PYGL RIMBP2 HECW1 TGFBR1 RBM12B MGST3 CSNK2B MATK PRKAB1 F7 SLN WBP1 CYSRT1 CDK6 EFEMP1 CACNB4 PPM1A CDK5RAP2 EFEMP2 GGCX TUBB2B GET3 PUF60 PPIG MOAP1 LTBP4 TRNT1 JAG2 SMURF1 PROS1 CKAP5 HSPG2 TELO2 RIC8A ABI1 DMPK RPL31 MIA3 OGFOD1 CCNK AP2M1 CACNB1 NELL1 CNTFR CLCF1 ARHGAP22 NOXA1 LOXL2 MRAP TSPAN7 SUMO1 ASIP MGRN1 OLIG1 BCL6 MAD2L1 GNB1 APP LTBP3 ACTN1 ABCA2 GAD2 SRRM4 EIF3A PPP1R3A SRSF1 CRMP1 NELFCD VPS52 ZNF233 AGRN SERPINA5 VWF NDUFB8 LAMB1 BTG3 C1QTNF1 GNB2 KDM5B KIAA1191 CSNK1A1 AHCY EPS15L1 S100A1 H1-2 ATP2A2 F8 ACOX1 MEGF8 POMC F3 MATN2 DNAJB5 ZNF277 TSC22D1 HIVEP1 KHDRBS3 TAF15 PCSK6 RPS17 SUMF2 EZR NOTCH1 TFPI SERPINB6 NDUFAB1 LLGL1 SMARCD1 PLAT ZCCHC17 MRAP2 UQCRC2 ANKRD13C YLPM1 MEGF6 DVL3 ABHD16A GFI1B AMIGO2 CALM3 F5 UBA1 CTCFL CRIM1 GRN ATP2A1 PLG TSPOAP1 PRKACA PTGDS IP6K1 NELL2 PAK1 MANBAL MC4R SERPINB8 SPRY1 OLA1 PPP1R12C SERPINA10 SYT1 UBC HHATL LTBP1 ADGRL1 SCP2 EHMT2 ALDOA
Column: 13148_2017_381_MOESM1_ESM.xlsx-Table_S7-Table_S7_Gene_list_of_protein-protein_interaction_PPI

Paper: PMC5553745
